Gene lists read by software from the paper's tables and supplementary files (Rummagene). Names were converted to human gene symbols, whatever the organism studied; row order is not kept.

Genes (13): TERT, CYP2A6, BRCA2, PPIL6, MTAP, DNAJB4, CYP8B1, TP63, NRG1, AK5, CHEK2, IRF4, EPHX2
Column: gene-sex_manuscript_appendix_01112022_ddac030.docx-4-Unnamed_3
Caption: 22 560 controls. Three of these had interaction P-values < 0.05 in case–control analysis (**Supplementary Material, Table S2**)  Click here for additional data file

Paper: PMC9402242
